Paper: PMC2928182
Source: Rummagene, which extracts columns of genes from supplementary tables. Genes are given as human symbols even where the study used another organism, and not in the table's order.

Column: 1471-230X-10-91.nxml--Unnamed_0
Caption: The correlations between the expression of pGSK-**3**  The expression of pGSK-3βTyr216 in relation to the expression of other tumor suppressor genesAPCPositiveNegativePTENMGMTSMAD4KAI1pVHLFHIT
Genes (7): FHIT CD82 VHL MGMT SMAD4 PTEN APC
